Paper: PMC12064700
Source: Rummagene, which extracts columns of genes from supplementary tables. Genes are given as human symbols even where the study used another organism, and not in the table's order.

Column: 42003_2025_8135_MOESM3_ESM.xlsx-Figure_4-Unnamed_2
Genes (8): AHR CYP2B6 CYP2C19 CYP2D6 CYP2E1 NR1I2 ONECUT1 SLCO1B1
